Gene lists read by software from the paper's tables and supplementary files (Rummagene). Names were converted to human gene symbols, whatever the organism studied; row order is not kept.

Genes (8): CRH CRP IL10 IL1B IL37 IL4 IL6 TNF
Column: 41398_2019_671_MOESM5_ESM.xlsx-Table_S4-Table_S4_Differential_expression_after_SD_T2_vs_T1_in_major_players_in_immune_processes
Caption: (TNFα) and immune pathways, selected genes prominent in immune processes26 were further examined (Table **S4**)  Table S4

Genes (10): ANTXR2 ARHGEF40 KLF6 LRRFIP1 MAK NHSL2 SIPA1L1 TMEM43 TREM1 TSPAN2
Column: 41398_2019_671_MOESM7_ESM.xlsx-Table_2_Top_Genes-Table_2_Top_10_Differentially_Expressed_Genes_for_Each_Model_T2_vs_T1; 41398_2019_Article_671.nxml--Patients_M1
Caption: Tables 1-3 (editable xlsx file)

Genes (9): BECN1 C2orf92 DNER GSR IFT74 LPCAT2 PCID2 SLC10A5 ZNF790
Column: 41398_2019_671_MOESM7_ESM.xlsx-Table_2_Top_Genes-Unnamed_4; 41398_2019_Article_671.nxml--Unnamed_3
Caption: Tables 1-3 (editable xlsx file)

Genes (9): CISH ERN1 EZH2 MEMO1 NSFL1C PCTP SLC44A1 UTP11 ZBTB16
Column: 41398_2019_671_MOESM7_ESM.xlsx-Table_2_Top_Genes-Unnamed_8; 41398_2019_Article_671.nxml--Unnamed_6
Caption: Tables 1-3 (editable xlsx file)

Genes (21): BMAL1 CDC42EP2 CLEC4E CLOCK CRY1 CRY2 DAAM2 DDIT4 FKBP5 FLT3 FOSL2 HNRNPDL IL13RA1 NPAS2 NR1D1 PER2 PER3 RBM3 SMAP2 TMEM88 TPST1
Column: 41398_2019_671_MOESM7_ESM.xlsx-Table_3_Circadian_Genes-Unnamed_1; 41398_2019_671_MOESM3_ESM.xlsx-Table_S2_1_Patients_Controls-Unnamed_1; 41398_2019_671_MOESM3_ESM.xlsx-Table_S2_2_Resp_and_NonResp-Unnamed_1; 41398_2019_671_MOESM3_ESM.xlsx-Table_S2_3_Baseline-Unnamed_1
Caption: Tables 1-3 (editable xlsx file)

Paper: PMC6920477
